Paper: PMC7990320
Gene lists read by software from the paper's tables and supplementary files (Rummagene). Names were converted to human gene symbols, whatever the organism studied; row order is not kept.

Column: v1.xml-Table_8-Effector
Genes (7): DNMT3A EHMT2 EZH2 HDAC3 HDAC8 KDM1A TET1
